Gene lists read by software from the paper's tables and supplementary files (Rummagene). Names were converted to human gene symbols, whatever the organism studied; row order is not kept.

Genes (33): XRN1 APEX2 EXO1 ERCC5 APEX1 TREX1 ZRANB3 RNASEH1 MLH1 EME1 ERI1 MRE11 EXOSC10 ASTE1 ERN2 MIF DCLRE1A DIS3 SLX4 SLX1A GEN1 SPO11 DCLRE1C TATDN1 NTHL1 DCLRE1B DNA2 RAD1 XRN2 ENDOG FEN1 FAN1 TREX2
Column: mjae019.nxml-Table_1-Nucleases_in_model_organisms

Paper: PMC11574390
